Paper: PMC5091087
Source: Rummagene, which extracts columns of genes from supplementary tables. Genes are given as human symbols even where the study used another organism, and not in the table's order.

Column: v1.xml-Table_1-Abbreviation1
Genes (20): CCT6A, DPYSL2, ECHS1, ENO1, ENO2, GLUL, GNAO1, LDHA, LDHB, MDH2, NAPB, NSF, PCK1, PKM, PPIA, SNCA, TPI1, TUBA1B, VCP, VDAC2
